Paper: PMC3339430
Source: Rummagene, which extracts columns of genes from supplementary tables. Genes are given as human symbols even where the study used another organism, and not in the table's order.

Column: TOORTHJ-6-164.nxml--Gene
Caption: **3**  Association Analysis of the Structural, Inflammatory, Matrix Degradative, Vitamin D Receptor and Osteoarthritis Associated Gene Variants with LDDAGC1VDRCOL1A1COL2A1COL3A1COL9A1COL9A2COL9A3COL11A1COL11A2IL1AIL18R1IL18RAP1L18RAPMMP3COX2(PTGS2)PTGS2(COX2)CALM1DVWAFZRPGDF5
Genes (15): CALM1 IL18R1 COL11A1 COL9A3 IL18RAP IL1A GDF5 COL3A1 MMP3 COL11A2 COL9A1 COL2A1 COL1A1 COL9A2 VDR
